Paper: PMC7444376
Source: Rummagene, which extracts columns of genes from supplementary tables. Genes are given as human symbols even where the study used another organism, and not in the table's order.

Column: etm-20-04-2923.nxml--Members
Caption: 1 and lymphoid enhancer-binding factor 1 are also two KDACs located in the nucleus (**Table II**)  Published data of KDACsHDAC1HDAC2HDAC3HDAC8HDAC4HDAC5HDAC7HDAC9HDAC6HDAC10SIRT1SIRT2SIRT3SIRT4SIRT5SIRT6SIRT7HDAC11TCF1LEF1
Genes (20): HDAC1, HDAC10, HDAC11, HDAC2, HDAC3, HDAC4, HDAC5, HDAC6, HDAC7, HDAC8, HDAC9, HNF1A, LEF1, SIRT1, SIRT2, SIRT3, SIRT4, SIRT5, SIRT6, SIRT7
